Gene lists read by software from the paper's tables and supplementary files (Rummagene). Names were converted to human gene symbols, whatever the organism studied; row order is not kept.

Genes (6): GAPDH PROM1 MMP2 GFAP MMP9 CDKN2A
Column: 13287_2019_Article_1149.nxml--Gene
Caption: Valencia, CA, USA according to the manufacturer’s instructions. Complementary DNA (cDNA) was synthesized from **1**  Primer sequences for qRT-PCRP21P16MMP-2MMP-9GFAPCD133NestinGlut-1PKM-2HK-2GAPDH

Paper: PMC6377719
